Paper: PMC11087493
Source: Rummagene, which extracts columns of genes from supplementary tables. Genes are given as human symbols even where the study used another organism, and not in the table's order.

Column: 42003_2024_6204_MOESM4_ESM.xlsx-FigS1b_Bradford-Unnamed_18; 42003_2024_6204_MOESM4_ESM.xlsx-FigS1b_Bradford-Unnamed_22; 42003_2024_6204_MOESM4_ESM.xlsx-FigS1b_Bradford-Unnamed_26
Genes (11): F7, F8, F10, F3, F11, ATP5PF, MAMLD1, F9, F12, F2, F5
